Paper: PMC13523220
Source: Rummagene, which extracts columns of genes from supplementary tables. Genes are given as human symbols even where the study used another organism, and not in the table's order.

Column: v1.xml-Table_2-Marker
Genes (11): ANPEP, CD19, CD22, CD33, CD34, CD38, FCER2, FCGR1A, KIT, PTPRC, SDC1
